Source: Rummagene, which extracts columns of genes from supplementary tables. Genes are given as human symbols even where the study used another organism, and not in the table's order.

Genes (72): IDH1, LMNA, HBA2, PKM, ILF2, PPA1, ALDH1A1, PSMA1, DPYSL3, PFN1, HBB, TUBB, SND1, NME1, APOA1, G6PD, SNX6, MSN, PSMD7, ACTB, LCP1, CCT2, WARS1, VIM, SERPINB1, PRDX5, KRT19, HBA1, ENO1, LGALS1, ALB, TXNRD1, S100A4, LTA4H, YWHAZ, EEF1D, HSPD1, EEF1G, ANXA3, KRT34, ANXA4, PPIA, RBBP4, HDGF, LPP, AHCY, AKR1B1, HBD, MYL3, HP, UGDH, GAPDH, EEF1A1, HSPA1A, HSP90AB1, TAGLN, SERPINA1, ATIC, EEF1B2, EEF2, PDIA4, FGB, CALR, ALDH2, CA1, RPSA, MZB1, IMPDH2, PRDX2, ANXA2, HNRNPK, CS
Column: pone.0268073.s005.xlsx-molecules_input-ID
Caption: Complete sets of all the IPA results are presented in **S1**  IPA of ADC.(XLSX)  Click here for additional data file

Genes (69): AHCY, AKR1B1, ANXA4, PPA1, PPIA, TUBB, IMPDH2, ANXA2, HDGF, MSN, ANXA3, RPSA, LPP, UGDH, SERPINB1, FGB, PSMD7, G6PD, ALDH1A1, HSP90AB1, PRDX2, PSMA1, GAPDH, ENO1, CALR, EEF1B2, SERPINA1, EEF1G, NME1, IDH1, SND1, LCP1, VIM, PFN1, APOA1, PRDX5, PDIA4, HNRNPK, EEF1D, MZB1, KRT19, S100A4, TAGLN, CCT2, MYL3, ATIC, LTA4H, LMNA, ILF2, YWHAZ, TXNRD1, HBD, ACTB, HP, PKM, HSPD1, ALDH2, DPYSL3, WARS1, RBBP4, SNX6, LGALS1, EEF2, EEF1A1, HBB, KRT34, CA1, CS, ALB
Column: pone.0268073.s005.xlsx-molecules_input-Symbol
Caption: Complete sets of all the IPA results are presented in **S1**  IPA of ADC.(XLSX)  Click here for additional data file

Genes (6): TUBB, DPYSL3, CA1, CS, ALDH2, LTA4H
Column: pone.0268073.s005.xlsx-O1_Center_vs_Margin_CPathways-Molecules
Caption: Complete sets of all the IPA results are presented in **S1**  IPA of ADC.(XLSX)  Click here for additional data file

Genes (84): ALDOA, PDIA3, HSP90AB1, MAPRE1, ACTB, CAPZA1, YWHAZ, KRT5, SELENBP1, PPIA, G6PD, KRT8, RPSA, EIF4A2, EEF1G, SERPINH1, HNRNPF, CLIC1, CALR, EHD1, PGAM1, PRDX4, NAGK, SOD2, RACK1, CA1, PPA1, ERO1A, HSPA8, IDH1, SERPINB1, SFN, CFL1, ARHGDIB, ALB, HSPA5, VDAC1, LDHA, PPIB, HBD, EEF1A1, HBA1, HSP90AA1, HSPD1, ACTR3, HNRNPK, TTR, CTSD, CS, RUVBL1, PDIA4, MYL6, HBA2, ACO2, KRT10, EZR, MYH9, PKM, HBB, CA2, TUBA1B, NME1, S100A11, HSPB1, KRT17, P4HB, HSP90B1, NAPA, TPSB2, CCT8, TF, ENO1, EEF2, PGK1, YWHAB, APOA1, KRT6B, S100A9, GSTP1, HSPA1A, YWHAE, HNRNPH1, KRT19, GAPDH
Column: pone.0268073.s006.xlsx-molecules_input-ID
Caption: Complete sets of all the IPA results are presented in S1 and **S2**  IPA of SCC.(XLSX)  Click here for additional data file

Genes (80): PPIB, EIF4A2, PRDX4, KRT6B, PPA1, APOA1, PGAM1, CA1, KRT8, EEF1G, SFN, ARHGDIB, HSPB1, S100A9, CS, MAPRE1, P4HB, EHD1, CCT8, S100A11, YWHAB, TUBA1B, G6PD, IDH1, ACTR3, SELENBP1, HSP90AA1, KRT19, TF, RACK1, TTR, EEF2, KRT17, ALDOA, CALR, YWHAZ, YWHAE, RUVBL1, PKM, HSPA8, PDIA4, CAPZA1, HNRNPF, HNRNPH1, KRT5, HSPD1, HSPA5, ACTB, NAPA, CLIC1, EZR, SERPINH1, HSP90B1, ALB, CTSD, SERPINB1, GAPDH, ACO2, MYL6, CA2, HBB, HBD, NAGK, EEF1A1, HNRNPK, PPIA, CFL1, HSP90AB1, ERO1A, GSTP1, NME1, PGK1, ENO1, LDHA, MYH9, PDIA3, KRT10, VDAC1, RPSA, SOD2
Column: pone.0268073.s006.xlsx-molecules_input-Symbol
Caption: Complete sets of all the IPA results are presented in S1 and **S2**  IPA of SCC.(XLSX)  Click here for additional data file

Genes (77): HSP90AA1, P4HB, NAPA, ACTR3, GSTP1, HSP90B1, HNRNPK, CA1, ENO1, PGAM1, ACO2, PPIB, NME1, YWHAZ, APOA1, KRT17, TUBA1B, YWHAB, SERPINH1, G6PD, PGK1, PPIA, KRT8, PKM, RPSA, ALB, HSPA8, PRDX4, PPA1, MYL6, EZR, MAPRE1, GAPDH, CCT8, ARHGDIB, SELENBP1, SERPINB1, SOD2, KRT19, HNRNPF, HBD, S100A11, ERO1A, MYH9, KRT6B, CS, RUVBL1, KRT10, EEF1G, PDIA3, TTR, HNRNPH1, CAPZA1, HSP90AB1, HBB, HSPD1, HBA1, HSPB1, EEF2, HSPA5, IDH1, CA2, YWHAE, EHD1, S100A9, TF, CLIC1, LDHA, HBA2, PDIA4, SFN, KRT5, ACTB, VDAC1, HSPA1A, EIF4A2, RACK1
Column: pone.0268073.s002.docx-0-S2_Table_Proteins_found_to_be_present_in_different_abundances_in_the_lung_cancer_of_center_and_margin_of_SCC_tumor_in_relation_to_control_2
Caption: found 21 differentially expressed abundant spots representing 21 proteins (Fig 2A and 2B and **S2 Table**)  Proteins found to be present in different abundances in the lung cancer of center and margin of SCC tumor in relation to control.(DOCX)  Click here for additional data file

Genes (71): ACTB, RBBP4, CCT2, APOA1, SERPINA1, PDIA4, SERPINB1, ANXA4, PSMD7, TXNRD1, PSMA1, ENO1, LCP1, HBA2, AHCY, TAGLN, EEF1A1, G6PD, CA1, GAPDH, PRDX2, HSP90AB1, PFN1, TUBB, ATIC, HSPD1, DPYSL3, HBD, S100A4, LTA4H, ALDH1A1, HBB, SNX6, WARS1, PRDX5, AKR1B1, HDGF, HSPA1A, ANXA3, EEF1G, PPA1, LPP, EEF1D, VIM, ILF2, ANXA2, PKM, CS, SND1, EEF1B2, ALB, HBA1, PPIA, UGDH, IDH1, KRT19, NME1, HNRNPK, IMPDH2, MYL3, FGB, LMNA, RPSA, YWHAZ, EEF2, HP, ALDH2, CALR, MSN, MZB1, LGALS1
Column: pone.0268073.s001.docx-0-S1_Table_Proteins_found_to_be_present_in_different_abundances_in_the_lung_cancer_of_center_and_margin_of_ADC_tumor_in_relation_to_control_2
Caption: We found 22 differentially abundant spots representing 17 proteins (Fig 1A and 1B and **S1 Table**)  Proteins found to be present in different abundances in the lung cancer of center and margin of ADC tumor in relation to control.(DOCX)  Click here for additional data file

Paper: PMC9071164
